Gene lists read by software from the paper's tables and supplementary files (Rummagene). Names were converted to human gene symbols, whatever the organism studied; row order is not kept.

Genes (1116): AARSD1, ABCA12, ABCA2, ABCA8, ABCG1, ACACB, ACBD4, ACER2, ACO1, ACP2, ACP3, ACRBP, ACSS2, ACTN1, ACTN2, ADAM11, ADAMTS6, ADAP1, ADAT2, ADD2, ADGRF3, ADGRL1, ADTRP, AFAP1L1, AFTPH, AGAP2, AGFG2, AJM1, AK7, AK9, AKAP6, ALDH1A1, ALDH1L1, ALDH7A1, ALDOC, ALPK1, ANK3, ANKAR, ANKH, ANKRD22, ANKRD36B, ANKRD44, ANKRD45, ANO5, ANXA6, APAF1, APLF, APOBEC3C, APOL2, ARHGAP17, ARHGAP24, ARHGAP29, ARHGAP31, ARHGAP32, ARHGAP9, ARHGEF4, ARL14EPL, ARL4D, ARL6IP4, ARRDC2, ASB13, ASB5, ASIC1, ASPN, ASXL3, ATF2, ATG16L2, ATG9B, ATP10D, ATP1B1, ATP6V1A, ATP6V1C2, ATP7A, ATP7B, ATP9A, ATXN7L2, AUNIP, AUTS2, B4GALT2, BAIAP2L1, BAIAP3, BANK1, BAZ2B, BBS12, BBS9, BBX, BCAS1, BCL11A, BEST1, BFSP2, BMP10, BMPR1B, BMPR2, BNIP3L, BPIFB4, BRME1, BTBD9, BTN3A2, BTN3A3, C11orf98, C17orf58, C1orf21, C1orf54, C20orf204, C22orf39, C2orf15, C3AR1, C3orf18, C6orf58, CA13, CACNA2D3, CADM1, CALCRL, CALML6, CAMSAP2, CARD16, CASP1, CASP10, CASP4, CASR, CAV1, CAV2, CBL, CCDC134, CCDC146, CCDC15, CCDC157, CCDC181, CCDC187, CCDC54, CCDC78, CCNL2, CCNO, CD109, CD24, CD247, CD36, CD48, CD5L, CD6, CD74, CD80, CD82, CD86, CD96, CDC42EP3, CDC50A, CDCA7, CDH18, CDH24, CDH7, CDK2AP1, CDK5R1, CDKAL1, CDKN1A, CDKN2A, CDKN2B, CDPF1, CEACAM1, CELF3, CELSR2, CENPT, CENPV, CEP126, CEP135, CERCAM, CFAP58, CFH, CHD9, CHM, CHMP4C, CHODL, CHPT1, CHRNA1, CHRNA2, CHRNA6, CHST11, CHST6, CHTF18, CIBAR1, CILK1, CIMAP1B, CKAP4, CLCF1, CLCN2, CLDN16, CLEC7A, CLIC2, CLIC6, CLMN, CLNK, CLVS1, CNGA1, CNTNAP1, CNTNAP2, CNTNAP4, COA7, COBL, COBLL1, COG6, COL4A5, COL5A2, COL6A6, COLEC10, COLEC11, COQ10A, COQ2, CORO1B, CORO6, COXFA4L2, CPA5, CPEB4, CPNE7, CPT1B, CR2, CRACR2B, CRB1, CREBL2, CROT, CRYBG1, CRYZ, CSF2, CSRNP3, CSRP2, CSTPP1, CTNND2, CTSS, CTTNBP2NL, CUL9, CXCL16, CXCR3, CYB561, CYBB, CYGB, CYP27B1, CYP51A1, CYSLTR1, CYTH3, DAPK2, DAPP1, DCDC2, DCP1B, DCUN1D2, DDC, DDN, DDR2, DDX51, DEAF1, DEF8, DENND10, DENND2B, DENND4A, DENND4C, DEPTOR, DERA, DGKG, DHCR7, DHFR2, DHRS11, DHRS12, DKK2, DLC1, DLG4, DLGAP3, DLX6, DMXL1, DNAH12, DNAH17, DNAH6, DNAH7, DNAI3, DNAJA1, DNAJB4, DNAJC10, DNAJC13, DNAJC6, DNLZ, DNM3, DNPH1, DOC2A, DOCK4, DOCK8, DOP1A, DPF3, DPP7, DRP2, DSE, DTHD1, DTWD2, DTX3L, DUSP19, DUSP9, DZANK1, E2F8, EBF1, EBPL, EGF, EGR2, EHD4, EIF4A1, EIF4E3, ELMO1, ELOVL4, EMCN, EME2, EML1, ENAM, ENC1, ENDOG, ENO3, ENPEP, ENPP5, ENTPD1, EPB41L2, EPB41L4A, EPDR1, EPHB4, EPS15, EPSTI1, ERAP2, ETV7, EVA1A, EVI2A, EXD3, EXOC2, EXOC6B, EXTL2, F11R, F5, FAABTP, FADS3, FAHD2A, FAM131C, FAM171B, FAM219B, FAM227A, FANK1, FAS, FASN, FAT1, FAXC, FBLN1, FBXL17, FBXO34, FBXO6, FBXW7, FCRL1, FER, FGFR1, FHL2, FIG4, FILIP1, FKBP10, FKBP15, FLOT1, FMNL3, FMO4, FRK, FRRS1, FRY, FSD1L, FSD2, FSTL3, FTH1, FTL, FUT8, FZD2, GAB2, GABARAP, GABRG2, GALNT13, GALNT7, GALT, GAREM1, GARIN1B, GARNL3, GAS7, GATD1, GBA3, GBP1, GBP2, GBP3, GCNT3, GDA, GDPD1, GEM, GLA, GLI1, GLRX, GLYCTK, GM2A, GNE, GNG13, GNG2, GOLGA8A, GOLGA8B, GOLIM4, GPC5, GPD1, GPM6B, GPR141, GPR158, GPR84, GPRIN3, GPX3, GRAMD1C, GRIK2, GRM5, GSDME, GSTA2, H2AC11, H2BC21, H2BC5, HAGHL, HAPLN3, HBD, HCN3, HDGFL3, HDHD5, HEBP1, HEPACAM2, HES1, HES6, HEY1, HEYL, HGSNAT, HHLA2, HLA-DMA, HLA-DMB, HLA-DOB, HLA-DPA1, HLA-DPB1, HLA-DQA1, HLA-DQB1, HLA-DQB2, HLA-DRB1, HLA-DRB5, HMCN1, HNRNPLL, HOXB9, HPDL, HSD11B1, HSD17B4, HTR2B, HYKK, ICAM5, IDO1, IFIH1, IFNL3, IFT70A, IGFN1, IL10RA, IL11RA, IL13, IL17RB, IL18R1, IL1R2, IL1RAP, IL1RAPL2, IL2RB, IL31, IL36G, IL4, IL40, IL4R, IL6R, ILDR1, INHBC, INPP4B, INPP5A, INTS10, IQGAP2, IQUB, ITGA6, ITGA7, ITGAL, ITGAV, ITGB4, ITPKA, ITPR2, ITPRIPL1, ITSN2, JAG1, JAK1, JAKMIP2, JCHAIN, JUP, KALRN, KANK2, KCNAB3, KCNH3, KCNJ6, KCNK12, KCNMA1, KCNN2, KCNQ2, KCTD10, KCTD12, KCTD21, KHK, KIAA0040, KIAA0319, KIDINS220, KIF13A, KIF3B, KIFAP3, KLF12, KLHL31, KLHL4, KMO, KRT24, KRT5, KRT8, KYNU, L3MBTL1, LACC1, LAIR2, LAMA2, LAMA5, LAMC1, LAMP2, LAPTM5, LARP1B, LAX1, LCE1F, LCK, LCN12, LEAP2, LHFPL6, LHX4, LIFR, LIMS1, LIPA, LIPI, LIPN, LLGL2, LMO7, LPCAT1, LPXN, LRP11, LRP8, LRRC20, LRRC39, LRRC66, LRRCC1, LRRIQ4, LRRTM3, LTA, LTB4R, LTBP2, LTBP3, LY75, LY96, LYSMD2, LZIC, LZTR1, MACC1, MACF1, MACROD1, MACROD2, MAGED2, MAGI2, MAGI3, MAK16, MAMDC4, MAML2, MAN2A2, MAN2B2, MAP1A, MAP2, MAP7, MAPK11, MAPK12, MAPK8IP2, MAPKBP1, MAPRE2, MARCHF8, MARCKS, MATN4, MC1R, MCIDAS, MDFIC, MDM2, MEI1, MESP1, MFAP5, MGAM, MGAT5, MISO1, MITF, MNS1, MOB1B, MOB3C, MPST, MR1, MRFAP1L2, MS4A7, MST1R, MTG1, MTMR4, MTUS2, MVB12B, MYD88, MYO3B, MYO5A, MYO6, MYO9A, MYOCD, NAA80, NAAA, NAGA, NAMPT, NAV3, NBDY, NBEAL1, NCALD, NCF2, NCKAP1L, NCOA1, NECAP2, NEGR1, NELL2, NEUROG2, NIBAN1, NIBAN3, NIPAL1, NIPAL2, NIPAL3, NLRP14, NOL12, NOXA1, NPC2, NR1H2, NR4A1, NRARP, NRCAM, NRG4, NRP2, NRROS, NRTN, NSMCE4A, NSMF, NT5C3A, NT5C3B, NTMT2, NTRK1, NTS, NUDT8, OCSTAMP, OPLAH, OPTN, OR10G2, OR4C6, OR56B4, OR6T1, OSBPL3, OSGIN2, OSM, OTOGL, OTULIN, OXTR, P3H4, PABPC1L, PACSIN3, PAFAH1B3, PAG1, PANX2, PAPPA2, PAPSS1, PAQR8, PARP14, PARP8, PARP9, PAXX, PBK, PCDH15, PCDHB10, PCDHB9, PCDHGB2, PCGF6, PCMTD1, PDE4DIP, PDLIM3, PEAK1, PERP, PEX11A, PGGHG, PHEX, PHF19, PHF21B, PHF23, PHYHD1, PIF1, PIK3R1, PILRB, PIP4K2C, PIP4P2, PIP5KL1, PIR, PITPNC1, PITPNM2, PKHD1L1, PKIA, PLA1A, PLA2G4C, PLAGL1, PLAU, PLB1, PLBD1, PLCB1, PLCG2, PLCXD2, PLEK, PLEKHA7, PLEKHB1, PLEKHG4, PLPP3, PLS3, PLTP, PML, PODXL, PODXL2, POF1B, POLH, POLR3GL, PORCN, PPCDC, PPFIA3, PPM1H, PPM1L, PPP1R14C, PPP1R1C, PPP1R27, PPP1R3A, PPP3CA, PRCD, PRDM9, PRELID3A, PRKACB, PRKAR2B, PRKCA, PRMT2, PRNP, PRR5L, PRSS16, PRTG, PSD, PSMC3IP, PSTPIP2, PTGES, PTK6, PTPN21, PTPRC, PTPRE, PTPRK, PWWP3B, PXN, PXYLP1, PYY, QPCTL, QTMAN, RAB13, RAB15, RAB27A, RAB27B, RAB29, RAB39A, RAB8B, RALGAPA2, RALYL, RANBP3L, RAPGEFL1, RASAL2, RASL10A, RASL11A, RASSF1, RASSF5, RASSF8, RBM11, RBP5, RBPJL, RCAN3, RCBTB2, RDX, RECQL4, REEP1, RFTN1, RFX2, RFXAP, RGL1, RGMB, RGS16, RGS3, RHBDD3, RHEX, RIMKLA, RIMS3, RIN3, RIPOR2, RNF122, RNF144B, RNF19B, RNF215, ROPN1L, RORA, RPS6KL1, RRAGC, RRAS2, RRM2B, RSAD2, RSPRY1, RTL9, RTN1, RUFY3, RXFP1, S100A1, S100A14, SAMD9, SAPCD2, SARAF, SARDH, SAV1, SAXO3, SBF2, SCAMP5, SCAPER, SCN3A, SCN4A, SCNN1D, SCRN1, SDCBP, SECISBP2L, SELENOO, SELL, SEMA6A, SEPTIN3, SERHL2, SERPINA1, SERPINB10, SERPINB2, SERPINB7, SERPINE2, SERPINI1, SESN1, SFI1, SFN, SFTPA2, SFXN4, SGCB, SGSM3, SH2D2A, SH2D5, SH3BGRL, SH3BGRL2, SH3GL2, SH3RF1, SIAE, SIGIRR, SIK2, SIRAL2, SIX1, SLAIN1, SLAMF1, SLAMF6, SLC12A6, SLC15A2, SLC17A9, SLC18B1, SLC19A1, SLC22A11, SLC23A1, SLC24A4, SLC25A24, SLC25A29, SLC25A37, SLC26A6, SLC26A7, SLC26A9, SLC27A5, SLC28A2, SLC28A3, SLC29A2, SLC30A1, SLC30A3, SLC30A8, SLC39A11, SLC39A14, SLC43A1, SLC44A1, SLC4A3, SLC4A4, SLC6A4, SLC6A9, SLC7A7, SLC9A5, SLCO1A2, SLCO3A1, SLF2, SLFN14, SLFN5, SLITRK6, SLX4IP, SMAD3, SMAD6, SMARCAL1, SMIM36, SMIM45, SMOX, SMPD1, SMPD2, SNED1, SNU13, SNX22, SOCS2, SORBS2, SORD, SP140, SP140L, SPAG4, SPATA16, SPATA18, SPATC1, SPECC1L, SPIRE2, SPON1, SPRED3, SPTB, SPTBN1, SRBD1, SREBF1, SRPK3, SS18, ST3GAL5, ST6GAL1, ST6GALNAC6, ST8SIA1, STAM2, STAMBPL1, STAT2, STK17B, STK39, STMN3, STOML1, STOX1, STX12, STX3, SUGP2, SVIL, SWAP70, SYBU, SYCP3, SYK, SYNE1, SYNGR1, SYNPO2L, SYP, SYPL1, SYT1, SYT12, SYTL4, TAB3, TAF1C, TAMALIN, TANC2, TBC1D22B, TBX22, TBXAS1, TCF7, TCFL5, TDO2, TDRD7, TEC, TEKT5, TENM1, TERT, TES, TESK2, TEX19, TEX22, TEX9, TFEC, TFPI, TGFBR3, THADA, THEMIS, THEMIS2, THNSL2, TIGAR, TIPE1, TKTL1, TLCD4, TLR1, TLR7, TM7SF3, TMBIM1, TMCC1, TMCO6, TMEM108, TMEM145, TMEM150A, TMEM154, TMEM161A, TMEM217, TMEM231, TMEM38A, TMEM52, TMEM71, TMEM88, TMEM97, TMOD2, TMPRSS9, TMX4, TNFRSF11B, TNFRSF13C, TNFRSF18, TNFRSF4, TNFRSF9, TNFSF4, TNIP1, TNK1, TNRC6C, TOX2, TP53BP1, TP53I13, TPP1, TRABD, TRAF3IP2, TRAM2, TRANK1, TREM1, TRHDE, TRIM14, TRIM2, TRIM22, TRIM26, TRIM29, TRIM49, TRIM49C, TRIM5, TRIM65, TRMT1L, TRMT2A, TRMT44, TRMT61A, TRMU, TRNP1, TROAP, TRPM3, TRPS1, TSGA10, TSPAN10, TSPAN12, TSPAN4, TSPAN5, TSPOAP1, TTC7B, TTYH3, TUBB1, TUBB2A, TUBB2B, TUBGCP6, TUFT1, TXK, TYR, TYW3, UAP1, UBAP1L, UBE2L6, UBE3B, UBXN8, UNC79, UPB1, USP32, UTRN, VAMP1, VASP, VCAN, VEGFD, VNN2, VRK2, VWA5A, WASF2, WBP1L, WBP2NL, WDFY2, WDR17, WDR27, WDR35, WDR7, WIPF1, WLS, WNT5B, XCL2, XPC, XPR1, XYLB, ZAN, ZBTB8A, ZFPM2, ZFYVE26, ZHX1, ZMAT1, ZMAT3, ZMIZ1, ZMYND15, ZNF10, ZNF276, ZNF318, ZNF395, ZNF446, ZNF532, ZNF587B, ZNF711, ZNF789, ZNF823, ZSWIM4
Column: 41375_2023_2013_MOESM4_ESM.xlsx-Table_S8_1-ENSG
Caption: 593 upregulated and 429 downregulated genes. Results were validated in L-428 cells (Supplementary Table **S8**)  Supplementary Table S8

Genes (1116): AARSD1, ABCA12, ABCA2, ABCA8, ABCG1, ACACB, ACBD4, ACER2, ACO1, ACP2, ACP3, ACRBP, ACSS2, ACTN1, ACTN2, ADAM11, ADAMTS6, ADAP1, ADAT2, ADD2, ADGRF3, ADGRL1, ADTRP, AFAP1L1, AFTPH, AGAP2, AGFG2, AJM1, AK7, AK9, AKAP6, ALDH1A1, ALDH1L1, ALDH7A1, ALDOC, ALPK1, ANK3, ANKAR, ANKH, ANKRD22, ANKRD36B, ANKRD44, ANKRD45, ANO5, ANXA6, APAF1, APLF, APOBEC3C, APOL2, ARHGAP17, ARHGAP24, ARHGAP29, ARHGAP31, ARHGAP32, ARHGAP9, ARHGEF4, ARL14EPL, ARL4D, ARL6IP4, ARRDC2, ASB13, ASB5, ASIC1, ASPN, ASXL3, ATF2, ATG16L2, ATG9B, ATP10D, ATP1B1, ATP6V1A, ATP6V1C2, ATP7A, ATP7B, ATP9A, ATXN7L2, AUNIP, AUTS2, B4GALT2, BAIAP2L1, BAIAP3, BANK1, BAZ2B, BBS12, BBS9, BBX, BCAS1, BCL11A, BEST1, BFSP2, BMP10, BMPR1B, BMPR2, BNIP3L, BPIFB4, BRME1, BTBD9, BTN3A2, BTN3A3, C11orf98, C17orf58, C1orf21, C1orf54, C20orf204, C22orf39, C2orf15, C3AR1, C3orf18, C6orf58, CA13, CACNA2D3, CADM1, CALCRL, CALML6, CAMSAP2, CARD16, CASP1, CASP10, CASP4, CASR, CAV1, CAV2, CBL, CCDC134, CCDC146, CCDC15, CCDC157, CCDC181, CCDC187, CCDC54, CCDC78, CCNL2, CCNO, CD109, CD24, CD247, CD36, CD48, CD5L, CD6, CD74, CD80, CD82, CD86, CD96, CDC42EP3, CDC50A, CDCA7, CDH18, CDH24, CDH7, CDK2AP1, CDK5R1, CDKAL1, CDKN1A, CDKN2A, CDKN2B, CDPF1, CEACAM1, CELF3, CELSR2, CENPT, CENPV, CEP126, CEP135, CERCAM, CFAP58, CFH, CHD9, CHM, CHMP4C, CHODL, CHPT1, CHRNA1, CHRNA2, CHRNA6, CHST11, CHST6, CHTF18, CIBAR1, CILK1, CIMAP1B, CKAP4, CLCF1, CLCN2, CLDN16, CLEC7A, CLIC2, CLIC6, CLMN, CLNK, CLVS1, CNGA1, CNTNAP1, CNTNAP2, CNTNAP4, COA7, COBL, COBLL1, COG6, COL4A5, COL5A2, COL6A6, COLEC10, COLEC11, COQ10A, COQ2, CORO1B, CORO6, COXFA4L2, CPA5, CPEB4, CPNE7, CPT1B, CR2, CRACR2B, CRB1, CREBL2, CROT, CRYBG1, CRYZ, CSF2, CSRNP3, CSRP2, CSTPP1, CTNND2, CTSS, CTTNBP2NL, CUL9, CXCL16, CXCR3, CYB561, CYBB, CYGB, CYP27B1, CYP51A1, CYSLTR1, CYTH3, DAPK2, DAPP1, DCDC2, DCP1B, DCUN1D2, DDC, DDN, DDR2, DDX51, DEAF1, DEF8, DENND10, DENND2B, DENND4A, DENND4C, DEPTOR, DERA, DGKG, DHCR7, DHFR2, DHRS11, DHRS12, DKK2, DLC1, DLG4, DLGAP3, DLX6, DMXL1, DNAH12, DNAH17, DNAH6, DNAH7, DNAI3, DNAJA1, DNAJB4, DNAJC10, DNAJC13, DNAJC6, DNLZ, DNM3, DNPH1, DOC2A, DOCK4, DOCK8, DOP1A, DPF3, DPP7, DRP2, DSE, DTHD1, DTWD2, DTX3L, DUSP19, DUSP9, DZANK1, E2F8, EBF1, EBPL, EGF, EGR2, EHD4, EIF4A1, EIF4E3, ELMO1, ELOVL4, EMCN, EME2, EML1, ENAM, ENC1, ENDOG, ENO3, ENPEP, ENPP5, ENTPD1, EPB41L2, EPB41L4A, EPDR1, EPHB4, EPS15, EPSTI1, ERAP2, ETV7, EVA1A, EVI2A, EXD3, EXOC2, EXOC6B, EXTL2, F11R, F5, FAABTP, FADS3, FAHD2A, FAM131C, FAM171B, FAM219B, FAM227A, FANK1, FAS, FASN, FAT1, FAXC, FBLN1, FBXL17, FBXO34, FBXO6, FBXW7, FCRL1, FER, FGFR1, FHL2, FIG4, FILIP1, FKBP10, FKBP15, FLOT1, FMNL3, FMO4, FRK, FRRS1, FRY, FSD1L, FSD2, FSTL3, FTH1, FTL, FUT8, FZD2, GAB2, GABARAP, GABRG2, GALNT13, GALNT7, GALT, GAREM1, GARIN1B, GARNL3, GAS7, GATD1, GBA3, GBP1, GBP2, GBP3, GCNT3, GDA, GDPD1, GEM, GLA, GLI1, GLRX, GLYCTK, GM2A, GNE, GNG13, GNG2, GOLGA8A, GOLGA8B, GOLIM4, GPC5, GPD1, GPM6B, GPR141, GPR158, GPR84, GPRIN3, GPX3, GRAMD1C, GRIK2, GRM5, GSDME, GSTA2, H2AC11, H2BC21, H2BC5, HAGHL, HAPLN3, HBD, HCN3, HDGFL3, HDHD5, HEBP1, HEPACAM2, HES1, HES6, HEY1, HEYL, HGSNAT, HHLA2, HLA-DMA, HLA-DMB, HLA-DOB, HLA-DPA1, HLA-DPB1, HLA-DQA1, HLA-DQB1, HLA-DQB2, HLA-DRB1, HLA-DRB5, HMCN1, HNRNPLL, HOXB9, HPDL, HSD11B1, HSD17B4, HTR2B, HYKK, ICAM5, IDO1, IFIH1, IFNL3, IFT70A, IGFN1, IL10RA, IL11RA, IL13, IL17RB, IL18R1, IL1R2, IL1RAP, IL1RAPL2, IL2RB, IL31, IL36G, IL4, IL40, IL4R, IL6R, ILDR1, INHBC, INPP4B, INPP5A, INTS10, IQGAP2, IQUB, ITGA6, ITGA7, ITGAL, ITGAV, ITGB4, ITPKA, ITPR2, ITPRIPL1, ITSN2, JAG1, JAK1, JAKMIP2, JCHAIN, JUP, KALRN, KANK2, KCNAB3, KCNH3, KCNJ6, KCNK12, KCNMA1, KCNN2, KCNQ2, KCTD10, KCTD12, KCTD21, KHK, KIAA0040, KIAA0319, KIDINS220, KIF13A, KIF3B, KIFAP3, KLF12, KLHL31, KLHL4, KMO, KRT24, KRT5, KRT8, KYNU, L3MBTL1, LACC1, LAIR2, LAMA2, LAMA5, LAMC1, LAMP2, LAPTM5, LARP1B, LAX1, LCE1F, LCK, LCN12, LEAP2, LHFPL6, LHX4, LIFR, LIMS1, LIPA, LIPI, LIPN, LLGL2, LMO7, LPCAT1, LPXN, LRP11, LRP8, LRRC20, LRRC39, LRRC66, LRRCC1, LRRIQ4, LRRTM3, LTA, LTB4R, LTBP2, LTBP3, LY75, LY96, LYSMD2, LZIC, LZTR1, MACC1, MACF1, MACROD1, MACROD2, MAGED2, MAGI2, MAGI3, MAK16, MAMDC4, MAML2, MAN2A2, MAN2B2, MAP1A, MAP2, MAP7, MAPK11, MAPK12, MAPK8IP2, MAPKBP1, MAPRE2, MARCHF8, MARCKS, MATN4, MC1R, MCIDAS, MDFIC, MDM2, MEI1, MESP1, MFAP5, MGAM, MGAT5, MISO1, MITF, MNS1, MOB1B, MOB3C, MPST, MR1, MS4A7, MST1R, MTG1, MTMR4, MTUS2, MVB12B, MYD88, MYO3B, MYO5A, MYO6, MYO9A, MYOCD, NAA80, NAAA, NAGA, NAMPT, NAV3, NBDY, NBEAL1, NCALD, NCF2, NCKAP1L, NCOA1, NECAP2, NEGR1, NELL2, NEUROG2, NIBAN1, NIBAN3, NIPAL1, NIPAL2, NIPAL3, NLRP14, NOL12, NOXA1, NPC2, NPEPL1, NR1H2, NR4A1, NRARP, NRCAM, NRG4, NRP2, NRROS, NRTN, NSMCE4A, NSMF, NT5C3A, NT5C3B, NTMT2, NTRK1, NTS, NUDT8, OCSTAMP, OPLAH, OPTN, OR10G2, OR4C6, OR56B4, OR6T1, OSBPL3, OSGIN2, OSM, OTOGL, OTULIN, OXTR, P3H4, PABPC1L, PACSIN3, PAFAH1B3, PAG1, PANX2, PAPPA2, PAPSS1, PAQR8, PARP14, PARP8, PARP9, PAXX, PBK, PCDH15, PCDHB10, PCDHB9, PCDHGB2, PCGF6, PCMTD1, PDE4DIP, PDLIM3, PEAK1, PERP, PEX11A, PGGHG, PHEX, PHF19, PHF21B, PHF23, PHYHD1, PIF1, PIK3R1, PILRB, PIP4K2C, PIP4P2, PIP5KL1, PIR, PITPNC1, PITPNM2, PKHD1L1, PKIA, PLA1A, PLA2G4C, PLAGL1, PLAU, PLB1, PLBD1, PLCB1, PLCG2, PLCXD2, PLEK, PLEKHA7, PLEKHB1, PLEKHG4, PLPP3, PLS3, PLTP, PML, PODXL, PODXL2, POF1B, POLH, POLR3GL, PORCN, PPCDC, PPFIA3, PPM1H, PPM1L, PPP1R14C, PPP1R1C, PPP1R27, PPP1R3A, PPP3CA, PRCD, PRDM9, PRELID3A, PRKACB, PRKAR2B, PRKCA, PRMT2, PRNP, PRR5L, PRSS16, PRTG, PSD, PSMC3IP, PSTPIP2, PTGES, PTK6, PTPN21, PTPRC, PTPRE, PTPRK, PWWP3B, PXN, PXYLP1, PYY, QPCTL, QTMAN, RAB13, RAB15, RAB27A, RAB27B, RAB29, RAB39A, RAB8B, RALGAPA2, RALYL, RANBP3L, RAPGEFL1, RASAL2, RASL10A, RASL11A, RASSF1, RASSF5, RASSF8, RBM11, RBP5, RBPJL, RCAN3, RCBTB2, RDX, RECQL4, REEP1, RFTN1, RFX2, RFXAP, RGL1, RGMB, RGS16, RGS3, RHBDD3, RHEX, RIMKLA, RIMS3, RIN3, RIPOR2, RNF122, RNF144B, RNF19B, RNF215, ROPN1L, RORA, RPS6KL1, RRAGC, RRAS2, RRM2B, RSAD2, RSPRY1, RTL9, RTN1, RUFY3, RXFP1, S100A1, S100A14, SAMD9, SAPCD2, SARAF, SARDH, SAV1, SBF2, SCAMP5, SCAPER, SCN3A, SCN4A, SCNN1D, SCRN1, SDCBP, SECISBP2L, SELENOO, SELL, SEMA6A, SEPTIN3, SERHL2, SERPINA1, SERPINB10, SERPINB2, SERPINB7, SERPINE2, SERPINI1, SESN1, SFI1, SFN, SFTPA2, SFXN4, SGCB, SGSM3, SH2D2A, SH2D5, SH3BGRL, SH3BGRL2, SH3GL2, SH3RF1, SIAE, SIGIRR, SIGLEC5, SIK2, SIRAL2, SIX1, SLAIN1, SLAMF1, SLAMF6, SLC12A6, SLC15A2, SLC17A9, SLC18B1, SLC19A1, SLC22A11, SLC23A1, SLC24A4, SLC25A24, SLC25A29, SLC25A37, SLC26A6, SLC26A7, SLC26A9, SLC27A5, SLC28A2, SLC28A3, SLC29A2, SLC30A1, SLC30A3, SLC30A8, SLC39A11, SLC39A14, SLC43A1, SLC44A1, SLC4A3, SLC4A4, SLC6A4, SLC6A9, SLC7A7, SLC9A5, SLCO1A2, SLCO3A1, SLF2, SLFN14, SLFN5, SLITRK6, SLX4IP, SMAD3, SMAD6, SMARCAL1, SMIM36, SMIM45, SMOX, SMPD1, SMPD2, SNED1, SNU13, SNX22, SOCS2, SORBS2, SORD, SP140, SP140L, SPAG4, SPATA16, SPATA18, SPATC1, SPECC1L, SPIRE2, SPON1, SPRED3, SPTB, SPTBN1, SRBD1, SREBF1, SRPK3, SS18, ST3GAL5, ST6GAL1, ST6GALNAC6, ST8SIA1, STAM2, STAMBPL1, STAT2, STK17B, STK39, STMN3, STOML1, STOX1, STX12, STX3, SUGP2, SVIL, SWAP70, SYBU, SYCP3, SYK, SYNE1, SYNGR1, SYNPO2L, SYP, SYPL1, SYT1, SYT12, SYTL4, TAB3, TAF1C, TAMALIN, TANC2, TBC1D22B, TBX22, TBXAS1, TCF7, TCFL5, TDO2, TDRD7, TEC, TEKT5, TENM1, TERT, TES, TESK2, TEX19, TEX22, TEX9, TFEC, TFPI, TGFBR3, THADA, THEMIS, THEMIS2, THNSL2, TIGAR, TIPE1, TKTL1, TLCD4, TLR1, TLR7, TM7SF3, TMBIM1, TMCC1, TMCO6, TMEM108, TMEM145, TMEM150A, TMEM154, TMEM161A, TMEM217, TMEM231, TMEM38A, TMEM52, TMEM71, TMEM88, TMEM97, TMOD2, TMPRSS9, TMX4, TNFRSF11B, TNFRSF13C, TNFRSF18, TNFRSF4, TNFRSF9, TNFSF4, TNIP1, TNK1, TNRC6C, TOX2, TP53BP1, TP53I13, TPP1, TRABD, TRAF3IP2, TRAM2, TRANK1, TREM1, TRHDE, TRIM14, TRIM2, TRIM22, TRIM26, TRIM29, TRIM49, TRIM49C, TRIM5, TRIM65, TRMT1L, TRMT2A, TRMT44, TRMT61A, TRMU, TRNP1, TROAP, TRPM3, TRPS1, TSGA10, TSPAN10, TSPAN12, TSPAN4, TSPAN5, TSPOAP1, TTC7B, TTYH3, TUBB1, TUBB2A, TUBB2B, TUBGCP6, TUFT1, TXK, TYR, TYW3, UAP1, UBAP1L, UBE2L6, UBE3B, UBXN8, UNC79, UPB1, USP32, UTRN, VAMP1, VASP, VCAN, VEGFD, VNN2, VRK2, VWA5A, WASF2, WBP1L, WBP2NL, WDFY2, WDR17, WDR27, WDR35, WDR7, WIPF1, WLS, WNT5B, XCL2, XPC, XPR1, XYLB, ZAN, ZBTB8A, ZFPM2, ZFYVE26, ZHX1, ZMAT1, ZMAT3, ZMIZ1, ZMYND15, ZNF10, ZNF276, ZNF318, ZNF395, ZNF446, ZNF532, ZNF587B, ZNF711, ZNF789, ZNF823, ZSWIM4
Column: 41375_2023_2013_MOESM4_ESM.xlsx-Table_S8_1-hgnc_symbol
Caption: 593 upregulated and 429 downregulated genes. Results were validated in L-428 cells (Supplementary Table **S8**)  Supplementary Table S8

Paper: PMC10624633 (part 1 of 4)
